Paper: PMC7335582
Gene lists read by software from the paper's tables and supplementary files (Rummagene). Names were converted to human gene symbols, whatever the organism studied; row order is not kept.

Column: JAH3-9-e014142-s003.xlsx-IgM_40wk-IgM_SHR-A3_HIGHEST_ARRAY_Z_SCORES; JAH3-9-e014142-s003.xlsx-IgM_IgG_10Z-IgM_SHR-A3_HIGHEST_ARRAY_Z_SCORES
Caption: in both IgM and IgG. Full details of detected reactivities are provided as Table **S3**  Table S3. HuProt Array  Click here for additional data file
Genes (39): ACAP2 AFAP1L2 BAG6 BCAR1 CCDC6 CDCA3 CERT1 DAB2 DDX4 DOK3 EAF1 EAF2 EEF2K FAM131C GCNA GORASP1 HSPA1A HSPA1L HSPA8 KCNAB2 LIMCH1 MAGEA8 MAPK11 MAPK1IP1L MEA1 MRI1 PRB1 PRMT2 RWDD1 SGIP1 SIRT1 SRSF7 SSBP2 SSBP3 TFG TMEM44 TRIP10 UBL7 ZNF207

Column: JAH3-9-e014142-s003.xlsx-IgG_40wk-IgG_SHR-A3_HIGHEST_ARRAY_Z_SCORES
Caption: in both IgM and IgG. Full details of detected reactivities are provided as Table **S3**  Table S3. HuProt Array  Click here for additional data file
Genes (34): AFAP1L2 BAG6 BCAR1 BCL7A C5orf22 CDCA3 DAB2 EAF1 EEF2K EPB41 FAM120B FAM131C GIMAP6 GORASP1 HSPA1L KIZ MAGEA8 MAPK11 MAPK1IP1L MEA1 MED21 MRI1 MRPL12 NDP PAF1 PRB1 RABL6 RUVBL1 RWDD1 SIRT1 SSBP2 SSBP3 TFG TUT1

Column: JAH3-9-e014142-s003.xlsx-IgM_IgG_10Z-IgG_SHR-A3_HIGHEST_ARRAY_Z_SCORES
Caption: in both IgM and IgG. Full details of detected reactivities are provided as Table **S3**  Table S3. HuProt Array  Click here for additional data file
Genes (33): AFAP1L2 BAG6 BCAR1 BCL7A C5orf22 CDCA3 DAB2 EAF1 EEF2K EPB41 FAM120B FAM131C GIMAP6 GORASP1 HSPA1L KIZ MAGEA8 MAPK11 MAPK1IP1L MEA1 MED21 MRI1 MRPL12 PAF1 PRB1 RABL6 RUVBL1 RWDD1 SIRT1 SSBP2 SSBP3 TFG TUT1

Column: JAH3-9-e014142-s003.xlsx-IgM_IgG_10Z-PROTEINS_WITH_BOTH_IgM_AND_IgG_Z_SCORES_10
Caption: in both IgM and IgG. Full details of detected reactivities are provided as Table **S3**  Table S3. HuProt Array  Click here for additional data file
Genes (20): AFAP1L2 BCAR1 CDCA3 DAB2 EAF1 EEF2K FAM131C GORASP1 HSPA1L MAGEA8 MAPK11 MAPK1IP1L MEA1 MRI1 PRB1 RWDD1 SIRT1 SSBP2 SSBP3 TFG
